Paper: PMC4940881
Source: Rummagene, which extracts columns of genes from supplementary tables. Genes are given as human symbols even where the study used another organism, and not in the table's order.

Column: 12864_2016_2771_MOESM4_ESM.xlsx-only_copper_effect-Unnamed_14
Genes (11): CMKLR2, FCF1, MAK16, MPHOSPH10, NHP2, NIP7, PNO1, PUS7, RRP8, SLC12A1, TBL3

Column: 12864_2016_2771_MOESM4_ESM.xlsx-only_copper_effect-Unnamed_15
Genes (13): CMKLR2, EMG1, FCF1, GTPBP4, MPHOSPH10, NHP2, RCL1, RPF1, RRP8, RSL24D1, SIT1, TRMT11, UTP18

Column: 12864_2016_2771_MOESM4_ESM.xlsx-only_copper_effect-Unnamed_16
Genes (13): ALG1, BUD23, EXOSC9, FCF1, HMX1, RCL1, RPF1, RPF2, RPLP1, SRSF5, TRMT11, UTP18, WDR4

Column: 12864_2016_2771_MOESM4_ESM.xlsx-only_copper_effect-Unnamed_17
Genes (14): ALG1, FCF1, FTH1, GTPBP4, HMX1, LSG1, METTL1, MPHOSPH10, RPF1, SRFBP1, TRMT10A, TYW1, UTP18, WDR4

Column: 12864_2016_2771_MOESM4_ESM.xlsx-only_copper_effect-Unnamed_18
Genes (15): ATOH1, LTV1, METTL1, MRPL13, MRTO4, PPAN, RCL1, RPF1, RPLP1, RRP1, TRAPPC1, TRMT10A, TRMT61A, UAP1, UTP18

Column: 12864_2016_2771_MOESM4_ESM.xlsx-only_copper_effect-Unnamed_19
Genes (16): ALG1, ATOH1, DNTTIP2, DUS1L, FCF1, NOP53, NOP58, POLR1E, RPF2, RRP15, SCARF2, SLX9, TRMT1, TRMT10A, TRMT61A, UTP18

Column: 12864_2016_2771_MOESM4_ESM.xlsx-only_copper_effect-Unnamed_20
Genes (18): ALG1, ATOH1, CTU2, DNTTIP2, DUS1L, LCMT2, LTV1, NMD3, NOP53, NOP58, PPAN, RPF1, RPLP1, RRP1, RRP15, SPO11, TRAPPC1, UTP18

Column: 12864_2016_2771_MOESM4_ESM.xlsx-only_copper_effect-Unnamed_21
Genes (20): DNTTIP2, DPH3, ECM1, EMG1, HEATR1, NOP53, NOP58, POLR1E, RPF1, RPLP1, RRP1, RRP15, RRS1, SLX9, TRAPPC1, TRMT1, TYW1, UTP18, WDR12, ZFP36

Column: 12864_2016_2771_MOESM4_ESM.xlsx-only_copper_effect-Unnamed_22
Genes (22): AFG1L, ALG1, CTU2, DNTTIP2, DPH3, DUS1L, EMG1, FITM1, HEATR1, MRPS16, NOP53, NOP58, NOP9, RPF2, RRP1, RRP15, RRS1, SCARF2, TRMT1, USO1, UTP23, WDR12

Column: 12864_2016_2771_MOESM4_ESM.xlsx-only_copper_effect-Unnamed_25
Genes (20): AFG1L, BUD23, CTU2, EMG1, HEATR1, KCNQ2, MRTO4, NOB1, NOP9, PES1, PWP2, RBM28, REXO4, RIOK2, RPF2, TRMT11, UTP11, UTP23, UTP6, WDR4

Column: 12864_2016_2771_MOESM4_ESM.xlsx-only_copper_effect-Unnamed_26
Genes (20): BUD23, DPH3, GFM1, HEATR1, LSG1, METTL1, MRTO4, NGDN, NIP7, NOP9, PES1, PPAN, PUS7, PWP2, RRP36, RSL24D1, TRMT11, UTP11, UTP6, WDR4

Column: 12864_2016_2771_MOESM4_ESM.xlsx-only_copper_effect-Unnamed_27
Genes (18): BUD23, DUSP12, EMG1, HEATR1, LSG1, MIS12, MRTO4, NMD3, NOP9, NRG2, PES1, RRS1, TBL3, TRMT1, TRMT11, UTP11, UTP6, ZCCHC7

Column: 12864_2016_2771_MOESM4_ESM.xlsx-only_copper_effect-Unnamed_28
Genes (21): DDR2, DUSP12, EMG1, GFM1, HEATR1, METTL1, NIP7, NMD3, NOP9, NRG2, PES1, RBM28, REXO4, RPF2, RRS1, TBL3, TRMT61A, TSR1, UTP11, UTP23, WDR46

Column: 12864_2016_2771_MOESM4_ESM.xlsx-only_copper_effect-Unnamed_29
Genes (18): BUD23, ECM1, EMG1, GFM1, HEATR1, NGDN, NIP7, NOP9, NRG2, POLR1G, PWP2, REXO4, RRP8, TBL3, TRMT61A, WDR43, WDR46, ZCCHC7

Column: 12864_2016_2771_MOESM4_ESM.xlsx-only_copper_effect-Unnamed_30
Genes (17): EMG1, EXOSC9, GFM1, HEATR1, LCMT2, MAK16, NOP9, NRG2, RCN1, REXO4, RRP8, SHQ1, TBL3, TRMT11, TRMT61A, UTP23, UTP6

Column: 12864_2016_2771_MOESM4_ESM.xlsx-only_copper_effect-Unnamed_31
Genes (20): BUD23, DUSP12, ECM1, EXOSC9, GFM1, LCMT2, MRPL27, NOB1, NOP9, NRG1, PRB1, PWP2, REXO4, TBL3, TSR1, TSR2, UTP11, WDR4, WDR43, WDR46

Column: 12864_2016_2771_MOESM4_ESM.xlsx-only_copper_effect-Unnamed_32
Genes (21): DDR2, DNTTIP2, EXOSC9, GPX2, HEATR1, METTL1, NGDN, NIP7, NOB1, NOP9, NSF, POLR1G, RCL1, REXO4, RSL1D1, RSL24D1, TBL3, TRMT11, TSR1, UTP6, WDR43

Column: 12864_2016_2771_MOESM4_ESM.xlsx-only_copper_effect-Unnamed_33
Genes (19): BUD23, DDR2, EMG1, GPX2, GTPBP4, MAK16, NMD3, NOB1, NSMCE3, POLR1G, RCL1, REXO4, RSL1D1, RSL24D1, TBL3, TRMT61A, TSR1, UTP11, WDR4

Column: 12864_2016_2771_MOESM4_ESM.xlsx-only_copper_effect-Unnamed_34
Genes (19): DNTTIP2, ERN1, EXOSC9, GTPBP4, MAK16, METTL1, NGDN, NOB1, NOP16, PEX5, POLR1G, PRB1, TBL3, TRMT61A, TSR1, TSR2, UQCRQ, WDR46, ZCCHC7

Column: 12864_2016_2771_MOESM4_ESM.xlsx-only_copper_effect-Unnamed_35
Genes (20): DNTTIP2, ECM1, EMG1, HEATR1, MAK16, NOP9, NSF, POLR1G, PPARD, RCL1, ROM1, RPF1, RRP12, RRP8, RSL24D1, TBL3, TRMT61A, TSR1, TSR2, ZCCHC7

Column: 12864_2016_2771_MOESM4_ESM.xlsx-only_copper_effect-Unnamed_36
Genes (16): ATF2, BUD23, DKC1, DNTTIP2, GTPBP4, LCMT2, MAK16, NRG1, POLR1G, PUS7, RCL1, RRP36, TBL3, TSR2, TYW1, WDR46

Column: 12864_2016_2771_MOESM4_ESM.xlsx-only_copper_effect-Unnamed_38
Genes (15): BUD23, DNTTIP2, EXOSC9, GPX2, KRR1, LCMT2, NOP9, NSMCE3, PEX5, RCL1, RRP12, RRP8, RRS1, TSR2, TYW1

Column: 12864_2016_2771_MOESM4_ESM.xlsx-only_copper_effect-Unnamed_39
Genes (17): ABCC3, DNTTIP2, ERN1, EXOSC9, NMD3, NSMCE3, PEX5, RPF1, RRP12, RRP36, RSL1D1, SF3A3, SLX9, TSR1, ULK1, UTP6, ZFP36

Column: 12864_2016_2771_MOESM4_ESM.xlsx-only_copper_effect-Unnamed_40
Genes (17): DNTTIP2, MED21, NOP9, NRG1, NSMCE3, PEX5, PLAA, POLR1G, PWP2, RPF1, RRP36, RRS1, RSL1D1, TSR1, TSR2, TYW1, ZHX2

Column: 12864_2016_2771_MOESM4_ESM.xlsx-only_copper_effect-Unnamed_41
Genes (16): DNTTIP2, ERN1, GTPBP4, MED21, MND1, NSMCE3, PEX5, POLR1G, PUS7, RRP12, RRP36, RSL1D1, SPC24, UTP23, UTP25, UTP6

Column: 12864_2016_2771_MOESM4_ESM.xlsx-only_copper_effect-Unnamed_42
Genes (14): DNTTIP2, GPHA2, GTPBP4, MED21, MID2, MRPL15, NSMCE3, PEX5, PUS7, PWP2, PYDC1, RRS1, RSL1D1, UTP11

Column: 12864_2016_2771_MOESM4_ESM.xlsx-only_copper_effect-Unnamed_43
Genes (14): GTPBP4, KRR1, NGDN, NHP2, NSMCE3, PEX5, PIKFYVE, PUS7, RRS1, SLX9, ULK1, UTP23, UTP25, UTP6

Column: 12864_2016_2771_MOESM4_ESM.xlsx-only_copper_effect-Unnamed_47
Genes (13): AFG1L, GPHA2, LTV1, MRPL15, NGDN, NHP2, PUS7, RPF2, RRP12, RRP36, RRS1, UTP23, UTP6

Column: 12864_2016_2771_MOESM4_ESM.xlsx-only_copper_effect-Unnamed_48
Genes (13): DUSP12, KRR1, NGDN, NHP2, NMD3, PUS7, PWP2, RPF1, TSR2, UTP11, WDR4, WDR46, ZHX2

Column: 12864_2016_2771_MOESM4_ESM.xlsx-only_copper_effect-Unnamed_50
Genes (12): GPHA2, KRR1, METTL1, NOP58, RIOK1, RPF1, RPF2, RPH3AL, SPC24, SRFBP1, TYW1, UTP11

Column: 12864_2016_2771_MOESM4_ESM.xlsx-only_copper_effect-Unnamed_51
Genes (17): CTU2, DKC1, DNTTIP2, FTH1, IMP4, MRPL15, NGDN, NHP2, NIP7, NOP58, NSMCE3, PET100, RPF2, RRS1, SRFBP1, WDR46, ZNF875

Column: 12864_2016_2771_MOESM4_ESM.xlsx-only_copper_effect-Unnamed_52
Genes (14): ALX4, CTU2, IMP4, KRR1, MRPL15, NHP2, NOP58, NSMCE3, PEX5, RIOK1, RIOK2, SLC17A1, SRFBP1, TYW1

Column: 12864_2016_2771_MOESM4_ESM.xlsx-only_copper_effect-Unnamed_55
Genes (10): FAF1, IL2RG, NOP58, ORM2, PEX5, RRS1, SRFBP1, UTP23, UTP4, WDR12

Column: 12864_2016_2771_MOESM4_ESM.xlsx-only_copper_effect-Unnamed_57
Genes (10): EMG1, IL2RG, LTV1, NGDN, PES1, PUS7, SOFU1, UTP4, WDR12, ZNF875

Column: 12864_2016_2771_MOESM4_ESM.xlsx-only_copper_effect-Unnamed_59
Genes (11): EMG1, IL2RG, IMP4, NGDN, NHP2, NOP58, PUS7, RASL10B, RIOK1, SOFU1, WDR12

Column: 12864_2016_2771_MOESM4_ESM.xlsx-only_copper_effect-Unnamed_60
Genes (10): EMG1, LCMT2, MON2, MPHOSPH10, NHP2, PES1, RASL10B, RIOK1, RPF2, WDR46

Column: 12864_2016_2771_MOESM4_ESM.xlsx-only_copper_effect-Unnamed_62
Genes (9): FAF1, IMP4, LCMT2, PES1, RASL10B, RPF2, SRFBP1, WDR12, WDR43

Column: 12864_2016_2771_MOESM4_ESM.xlsx-only_copper_effect-Unnamed_65
Genes (8): DUSP12, METTL1, NOP16, PES1, RPLP1, SLC29A1, SOFU1, WDR43

Column: 12864_2016_2771_MOESM4_ESM.xlsx-only_copper_effect-Unnamed_66
Genes (8): DHX16, KRR1, NOP58, POLR1F, RASL10B, RPLP1, WDR12, WDR43

Column: 12864_2016_2771_MOESM4_ESM.xlsx-only_copper_effect-Unnamed_67
Genes (8): LCMT2, LSG1, NMD3, NOP16, NOP58, POLR1F, TRAPPC4, WDR36

Column: 12864_2016_2771_MOESM4_ESM.xlsx-only_copper_effect-Unnamed_69
Genes (8): DHX16, NOP16, NOP53, PES1, RRP36, USP6, WDR36, WDR43

Column: 12864_2016_2771_MOESM4_ESM.xlsx-only_copper_effect-Unnamed_70
Genes (8): DHX16, MID2, NHP2, NOP53, RRP36, UTP25, WDR12, WDR36

Column: 12864_2016_2771_MOESM4_ESM.xlsx-only_copper_effect-Unnamed_71
Genes (9): EMG1, MPHOSPH10, PADI1, POLR1F, PWP2, RASL10B, UTP25, WDR12, WDR36

Column: 12864_2016_2771_MOESM4_ESM.xlsx-only_copper_effect-Unnamed_73
Genes (9): BUD23, DHX16, DNA2, MRTO4, NHP2, PWP2, SHC1, SRFBP1, WDR43

Column: 12864_2016_2771_MOESM4_ESM.xlsx-only_copper_effect-Unnamed_76
Genes (9): CUX1, DKC1, NOP16, RASL10B, RBM28, RPLP1, RRP36, SHQ1, SRFBP1

Column: 12864_2016_2771_MOESM4_ESM.xlsx-only_copper_effect-Unnamed_78
Genes (9): CTU2, DKC1, LTV1, PWP2, RPH3AL, RRP36, UTP25, UTP4, WDR43

Column: 12864_2016_2771_MOESM4_ESM.xlsx-only_copper_effect-Unnamed_81
Genes (10): ATOH1, CTU2, DHX16, DKC1, POLR1E, PWP2, RPLP1, SHC1, SOFU1, UTP25

Column: 12864_2016_2771_MOESM4_ESM.xlsx-only_copper_effect-Unnamed_83
Genes (9): NOP16, RCN1, RRP15, RRP36, SPO11, TRMT1, UTP4, WDR12, WDR36

Column: 12864_2016_2771_MOESM4_ESM.xlsx-only_copper_effect-Unnamed_84
Genes (8): EMG1, GRWD1, POLR1E, PWP2, RCL1, SOFU1, TRMT11, WDR36

Column: 12864_2016_2771_MOESM4_ESM.xlsx-only_copper_effect-Unnamed_85
Genes (9): DDR2, DKC1, MRTO4, NOP53, PNO1, RCL1, RRP1, TRMT61A, UTP25

Column: 12864_2016_2771_MOESM4_ESM.xlsx-only_copper_effect-Unnamed_87
Genes (12): CHEK1, DKC1, GFM1, GRWD1, IMP3, MRPL15, PES1, POLR1E, PWP2, ROM1, SLX9, WDR12

Column: 12864_2016_2771_MOESM4_ESM.xlsx-only_copper_effect-Unnamed_88
Genes (11): DKC1, EMG1, GRWD1, IMP3, NOB1, RASL10B, RRP1, TRMT11, UPRT, UTP4, WDR12

Column: 12864_2016_2771_MOESM4_ESM.xlsx-only_copper_effect-Unnamed_89
Genes (11): DKC1, LSG1, MRPL15, MRTO4, PPAN, RBM28, SCARF2, SHQ1, SOFU1, TRMT61A, UPRT

Column: 12864_2016_2771_MOESM4_ESM.xlsx-only_copper_effect-Unnamed_90
Genes (11): BUD23, EMG1, GRWD1, LCMT2, MRPL15, MSI1, PNO1, RRP36, SCARF2, UPRT, UTP4

Column: 12864_2016_2771_MOESM4_ESM.xlsx-only_copper_effect-Unnamed_91
Genes (13): DKC1, ERCC6, GFM1, MRPL15, MRTO4, PES1, RRP15, RRP36, SOFU1, SPO11, UTP25, UTP4, ZCCHC7

Column: 12864_2016_2771_MOESM4_ESM.xlsx-only_copper_effect-Unnamed_92
Genes (13): BUD23, EXOSC9, GFM1, NOB1, PNO1, POLR1E, RASL10B, RPH3AL, SOFU1, UPRT, UTP25, UTP4, VPS51

Column: 12864_2016_2771_MOESM4_ESM.xlsx-only_copper_effect-Unnamed_93
Genes (12): MRPL15, NOB1, NRG1, PES1, PNO1, RBM28, RRP1, RRP8, SEPHS2, SOFU1, SPO11, WDR43

Column: 12864_2016_2771_MOESM4_ESM.xlsx-only_copper_effect-Unnamed_94
Genes (10): GRWD1, LCMT2, NDST1, PNO1, POLR1E, RIOK2, RRP15, RSL1D1, SPO11, UTP4

Column: 12864_2016_2771_MOESM4_ESM.xlsx-only_copper_effect-Unnamed_95
Genes (13): CHEK1, DHX16, DKC1, EXOSC9, NR1I4, POLR1E, RASL10B, RIOK2, RRP1, SOFU1, SPO11, UTP6, ZCCHC7

Column: 12864_2016_2771_MOESM4_ESM.xlsx-only_copper_effect-Unnamed_96
Genes (13): EXOSC9, NOP16, NR1I4, PNO1, POLR1E, PUM3, RBM28, RRP1, RRP15, RRP8, TRMT11, UTP23, UTP6

Column: 12864_2016_2771_MOESM4_ESM.xlsx-only_copper_effect-Unnamed_97
Genes (13): CHEK1, GTPBP4, MRPL15, POLR1E, PWP2, RRP1, RRP15, RRP8, RSL1D1, SPO11, TRMT61A, UTP23, WDR43

Column: 12864_2016_2771_MOESM4_ESM.xlsx-only_copper_effect-Unnamed_98
Genes (11): CHEK1, NR1I4, PWP2, RIMS4, RRP1, RRP15, TRMT11, UTP11, UTP4, WDR36, WDR43

Column: 12864_2016_2771_MOESM4_ESM.xlsx-only_copper_effect-Unnamed_99
Genes (14): CHEK1, ERN1, GFM1, GTPBP4, POLR1E, POLR1F, RCL1, RPF1, RRP15, RSL1D1, SOFU1, TRMT11, TRMT61A, UTP11

Column: 12864_2016_2771_MOESM4_ESM.xlsx-only_copper_effect-Unnamed_100
Genes (12): CHEK1, DHX16, ECM1, MID2, NOB1, PNO1, RPF1, RRP1, RRP12, TRMT11, TRMT61A, WDR46

Column: 12864_2016_2771_MOESM4_ESM.xlsx-only_copper_effect-Unnamed_102
Genes (10): CHEK1, FITM1, GFM1, GTPBP4, IMP3, NOB1, POLR1F, SPO11, TRMT61A, ZHX2

Column: 12864_2016_2771_MOESM4_ESM.xlsx-only_copper_effect-Unnamed_103
Genes (9): CMC1, ERG28, GFM1, GRWD1, NOB1, NOP16, POLR1E, WDR36, ZCCHC7

Column: 12864_2016_2771_MOESM4_ESM.xlsx-only_copper_effect-Unnamed_104
Genes (12): DHX16, DKC1, EXOSC9, GFM1, GRWD1, NOB1, RCL1, RPF1, RRP1, SCARF2, SF3A3, TRMT11

Column: 12864_2016_2771_MOESM4_ESM.xlsx-only_copper_effect-Unnamed_105
Genes (11): ALX4, DKC1, NIP7, NOB1, PPAN, RRP12, RRP36, RRP8, RRS1, TRMT61A, ZCCHC7

Column: 12864_2016_2771_MOESM4_ESM.xlsx-only_copper_effect-Unnamed_107
Genes (10): EXOSC9, FAF1, GFM1, RCL1, RIOK1, RRP15, RRP8, RSL1D1, SLX9, ZCCHC7

Column: 12864_2016_2771_MOESM4_ESM.xlsx-only_copper_effect-Unnamed_108
Genes (11): EXOSC9, FAF1, GFM1, GTPBP4, IMP3, IMP4, NOB1, RIMS4, RRP8, UTP4, ZCCHC7

Column: 12864_2016_2771_MOESM4_ESM.xlsx-only_copper_effect-Unnamed_109
Genes (11): EXOSC9, NOB1, RIMS4, RIOK2, RPF2, RRP8, RRS1, RSL1D1, SLX9, SOFU1, UTP4

Column: 12864_2016_2771_MOESM4_ESM.xlsx-only_copper_effect-Unnamed_110
Genes (12): GTPBP4, IMP3, KRR1, NGDN, ORM2, RIMS4, RRP8, RSL1D1, SCARF2, SF3A3, SOFU1, UTP6

Column: 12864_2016_2771_MOESM4_ESM.xlsx-only_copper_effect-Unnamed_111
Genes (9): GTPBP4, KRR1, PWP2, RIMS4, RIOK1, RRP36, RRS1, RSL1D1, ZCCHC7

Column: 12864_2016_2771_MOESM4_ESM.xlsx-only_copper_effect-Unnamed_112
Genes (10): EXOSC9, GTPBP4, IMP4, METTL1, NGDN, RPF1, RSL1D1, SCARF2, UTP23, UTP25

Column: 12864_2016_2771_MOESM4_ESM.xlsx-only_copper_effect-Unnamed_113
Genes (9): DNA2, EXOSC9, GTPBP4, RIOK1, RPF2, RRP12, RRP36, RRP8, UTP11

Column: 12864_2016_2771_MOESM4_ESM.xlsx-only_copper_effect-Unnamed_115
Genes (9): CDC27, DUSP12, RIMS4, RIOK2, RPF1, RPF2, RRP12, RSL1D1, WDR46

Column: 12864_2016_2771_MOESM4_ESM.xlsx-only_copper_effect-Unnamed_120
Genes (8): GRWD1, MPHOSPH10, NGDN, RPF1, RPLP1, SF3A3, UTP11, UTP23

Column: 12864_2016_2771_MOESM4_ESM.xlsx-only_copper_effect-Unnamed_121
Genes (7): DKC1, RIOK1, RRP12, RRS1, SF3A3, SLC1A2, WDR46

Column: 12864_2016_2771_MOESM4_ESM.xlsx-only_copper_effect-Unnamed_122
Genes (8): CMC1, IMP4, NGDN, RRS1, SF3A3, TRMT1, UTP11, WDR4

Column: 12864_2016_2771_MOESM4_ESM.xlsx-only_copper_effect-Unnamed_123
Genes (8): FAF1, NGDN, NOP53, RIOK1, RPF2, RPLP1, RRS1, WDR46

Column: 12864_2016_2771_MOESM4_ESM.xlsx-only_copper_effect-Unnamed_124
Genes (9): IMP4, MPHOSPH10, MRTO4, NGDN, NOP53, RIOK1, SHQ1, SIT1, UTP4

Column: 12864_2016_2771_MOESM4_ESM.xlsx-only_copper_effect-Unnamed_125
Genes (8): BUD23, IMP4, MRTO4, NIP7, RIOK1, RPF2, SF3A3, SOFU1

Column: 12864_2016_2771_MOESM4_ESM.xlsx-only_copper_effect-Unnamed_126
Genes (10): BUD23, GRWD1, IMP4, KRR1, METTL1, MTNAP1, RPF2, RPH3AL, RRS1, SF3A3

Column: 12864_2016_2771_MOESM4_ESM.xlsx-only_copper_effect-Unnamed_127
Genes (8): DKC1, NGDN, NIP7, RBM28, RPF2, RPH3AL, RPLP1, RRS1

Column: 12864_2016_2771_MOESM4_ESM.xlsx-only_copper_effect-Unnamed_129
Genes (8): DKC1, FAF1, GRWD1, IMP4, METTL1, RIOK1, RRS1, TRMT1

Column: 12864_2016_2771_MOESM4_ESM.xlsx-only_copper_effect-Unnamed_130
Genes (9): DKC1, ECM1, IMP4, METTL1, NGDN, NOP53, RCL1, RPF2, UTP4

Column: 12864_2016_2771_MOESM4_ESM.xlsx-only_copper_effect-Unnamed_133
Genes (7): METTL1, MPHOSPH10, MTNAP1, PUM3, RPF2, SLX9, UTP4

Column: 12864_2016_2771_MOESM4_ESM.xlsx-only_copper_effect-Unnamed_141
Genes (7): CDH17, COX5B, MPHOSPH10, RPLP1, SLX9, TRMT1, UTP23

Column: 12864_2016_2771_MOESM4_ESM.xlsx-only_copper_effect-Unnamed_142
Genes (7): CDH17, IMP3, MUC1, NOP53, RIOK2, RPLP1, UTP6

Column: 12864_2016_2771_MOESM4_ESM.xlsx-only_copper_effect-Unnamed_143
Genes (6): MRPL20, MRTO4, RIOK2, SCARF2, TRMT1, UTP11

Column: 12864_2016_2771_MOESM4_ESM.xlsx-only_copper_effect-Unnamed_144
Genes (6): BUD23, COX5B, NOP53, TRMT1, UTP11, WDR46

Column: 12864_2016_2771_MOESM4_ESM.xlsx-only_copper_effect-Unnamed_145
Genes (6): COX5B, MRTO4, NOP53, RPLP1, TRMT1, WDR46

Column: 12864_2016_2771_MOESM4_ESM.xlsx-only_copper_effect-Unnamed_146
Genes (6): BUD23, MRTO4, MTNAP1, NIP7, NOP53, RPLP1

Column: 12864_2016_2771_MOESM4_ESM.xlsx-only_copper_effect-Unnamed_149
Genes (8): COX19, FAF1, KRR1, MTNAP1, NOP53, RBM28, TRMT1, UTP6

Column: 12864_2016_2771_MOESM4_ESM.xlsx-only_copper_effect-Unnamed_150
Genes (5): MRTO4, MTNAP1, NOP53, RBM28, UTP23

Column: 12864_2016_2771_MOESM4_ESM.xlsx-only_copper_effect-Unnamed_151
Genes (5): BUD23, MRTO4, PPARD, RBM28, RIOK2

Column: 12864_2016_2771_MOESM4_ESM.xlsx-only_copper_effect-Unnamed_155
Genes (5): IMP3, PPARD, RBM28, RCL1, WDR4

Column: 12864_2016_2771_MOESM4_ESM.xlsx-only_copper_effect-Unnamed_156
Genes (5): ECM1, NIP7, PPARD, RCL1, SCARF2

Column: 12864_2016_2771_MOESM4_ESM.xlsx-only_copper_effect-Unnamed_160
Genes (5): IMP3, KRR1, PLAA, PPARD, SLX9

Column: 12864_2016_2771_MOESM4_ESM.xlsx-only_copper_effect-Unnamed_171
Genes (5): FAF1, UTP11, UTP6, WDR4, WDR46

Column: 12864_2016_2771_MOESM4_ESM.xlsx-only_copper_effect-Unnamed_173
Genes (5): NIP7, RIOK2, UTP11, UTP6, WDR4

Column: 12864_2016_2771_MOESM4_ESM.xlsx-only_copper_effect-Unnamed_174
Genes (8): FAF1, KRR1, RABAC1, UCK1, UTP23, UTP6, WDR4, WDR46
